Source: Rummagene, which extracts columns of genes from supplementary tables. Genes are given as human symbols even where the study used another organism, and not in the table's order.

Genes (382): INHBA, MAPK1, SYK, BCR, JAK3, TMPRSS2, DICER1, AR, HRAS, RPTOR, KMT2C, GSK3B, FANCC, SRC, BTK, CSMD2, FLT3, CDK4, AXIN1, MAP2K4, FANCF, BCL6, ADAMTS12, FGFR1, ARAF, ERCC3, EGFR, ETV4, ERBB3, CDK12, TGFBR2, SMARCB1, HYDIN, KAT6A, SDHC, CBFB, NKX2-1, ATM, BRCA1, NSD3, LRP2, KEAP1, MTOR, NFKBIA, PKHD1L1, FANCA, PPP1R3A, B2M, BIRC2, ETV6, PRDM1, ACVR2A, DDR1, NF1, CTNNB1, ETV5, TOP1, SMO, MLH1, SMARCD1, FGF3, RNF43, RAC1, NSD1, FLT4, CASP8, BRCA2, RYR2, PIKFYVE, IDH1, NBN, ETV1, CYLD, GNA13, SOX2, XPO1, TENT5C, MPL, MCL1, CRKL, MECOM, KLHL6, STAT3, SDHB, SOS1, FANCD2, TP53, MST1R, PAPPA2, RAD51, CDKN2C, MAP3K1, KRAS, NF2, KIT, PRG4, EPHA2, CCND3, DAXX, ABL1, MAP3K4, ZBTB18, EZH2, PBRM1, SYNE1, SMAD2, PIK3R2, VHL, RARA, MDM4, USH2A, FTO, BLM, PIK3CG, SMC1A, FGFR2, PDGFRA, PIK3R1, CHEK1, ADGRA2, MAP3K13, CDKN2B, TBX3, CBL, CREBBP, PHF6, LRP1, GABRB3, IL7R, AURKA, ADGRL3, FANCG, FGF6, PPP2R1A, SMAD4, FANCE, PALB2, ERCC2, CTNNA1, MDN1, ERBB4, PIK3CA, FANCL, AXIN2, GNA11, TNFAIP3, FLT1, BRIP1, IRF4, AKAP3, ZNF703, KDM6A, BARD1, PMS2, MITF, SPOP, CD19, EPHA5, CSF1R, PRSS1, FGF14, JUN, JAK1, EPHA3, NPM1, EML4, BCL2, CRLF2, SF3B1, CDH10, GNAS, ARID1B, BCOR, ABL2, POLE, AKT3, MET, RNF213, PTK2, PLCG1, SPEN, H3-3A, ZNF217, EMSY, CPAMD8, AJUBA, ATRX, IKZF1, SMARCA4, DNMT3A, IDH2, CDC27, ERG, GID4, ELF3, RB1, WHR1, EWSR1, SRSF2, MYCL, ELN, RHOH, MDM2, AKT2, GATA3, SPTA1, CD79B, PTEN, FAT3, FOXL2, PTPA, CDH11, SYNE2, PDGFRB, NUP93, SETBP1, CDK6, FGF23, CTLA4, NOTCH1, AURKB, IGF1R, AXL, CD79A, PDK1, ARFRP1, GNAQ, AMER1, HMCN1, KDM5C, ITGA4, KDM5A, ESR1, MYD88, SOX10, STAG2, CCND1, SDHD, ERCC4, MEF2B, CDK8, SOCS1, CCNE1, HSP90AB1, NAV3, AKT1, CDH1, CSMD3, NOTCH2, HDAC9, CCND2, SMAD3, RAF1, BRAF, BCL2L2, TET2, APC, GRIN2A, TNF, COL14A1, MYC, PDCD1, IRS1, RET, MSH6, CSMD1, NSD2, LAMA1, JAK2, IRS2, NOTCH3, BAP1, BCL11A, CTCF, ZNF536, MAP2K2, TGFBR1, NTRK2, NFE2L2, NFKB2, STAT4, TOP2A, PCDH15, KMT2A, MSH2, DOT1L, TNFRSF14, SMARCA2, MROH2B, EPHB1, CDKN2A, TSC2, SETD2, GATA2, RIMS2, ATR, PRKDC, FH, DDR2, FGF19, PRKAR1A, HGF, SUFU, MRE11, RAD50, TSC1, PAK3, FBXW7, SMC3, ALK, PKHD1, ASXL1, RUNX1, CARD11, ARID1A, FLG, KDR, ADGRB3, FOXA1, SOX9, RAD51C, ARID2, RELN, U2AF1, CEBPA, KCNB2, PREX2, TERT, NRAS, ERCC5, ACVR1B, PAX5, NTRK1, IL6R, PCLO, DDX3X, CDKN1B, NTRK3, CYP2C19, MEN1, PTPRB, FGF4, NOTCH4, PTCH1, HNF1A, FADD, FGF10, H3C2, CIC, BCORL1, IKBKE, PPM1D, TSHR, FGFR3, ZRSR2, MYCN, RUNX1T1, TBC1D4, CHEK2, GABRA6, RICTOR, FGFR4, COL2A1, MUTYH, CDC73, MAP2K1, FAM135B, VEGFA, EP300, ERBB2, MED12, HLA-A, LRP1B, GATA1, CCN6, PTPN11, WT1, STK11, NCOR1, MST1, ROS1, HNF1B
Column: oncotarget-09-19891-s002.docx-0-Gene
Caption: T200 and FM, 141 between T200 and T200.1 and 171 between T200.1 and FM (**Supplementary Table 1**)

Paper: PMC5929434
